Paper: PMC10035404
Gene lists read by software from the paper's tables and supplementary files (Rummagene). Names were converted to human gene symbols, whatever the organism studied; row order is not kept.

Column: crc-22-0240-s01.docx-0-TCGA_1
Caption: reported in preclinical research (14), as well as clinically (15, 16), across tumor types (**Supplementary Table S1**)  Supplementary Data  Click here for additional data file
Genes (19): BARD1, BLM, BRCA1, BRCA2, BRIP1, EME1, GEN1, MRE11, MUS81, NBN, PALB2, RAD50, RAD51, RAD52, RBBP8, SLX1A, TOP3A, XRCC2, XRCC3

Column: crc-22-0240-s01.docx-0-ARIEL3_2
Caption: reported in preclinical research (14), as well as clinically (15, 16), across tumor types (**Supplementary Table S1**)  Supplementary Data  Click here for additional data file
Genes (17): ATM, ATR, BARD1, BLM, BRCA1, BRCA2, BRIP1, MRE11, NBN, PALB2, RAD50, RAD51, RAD51B, RAD51C, RAD51D, RAD52, RAD54L

Column: crc-22-0240-s01.docx-0-TOPARP_3
Caption: reported in preclinical research (14), as well as clinically (15, 16), across tumor types (**Supplementary Table S1**)  Supplementary Data  Click here for additional data file
Genes (7): ATM, BRCA1, BRCA2, MRE11, NBN, PALB2, RAD51
